Gene lists read by software from the paper's tables and supplementary files (Rummagene). Names were converted to human gene symbols, whatever the organism studied; row order is not kept.

Genes (21): IL7R, GALK1, NPNT, VTA1, ERBB3, FCRLB, PRSS8, APOE, TNFSF8, IL36R, LRRC32, MMP12, STAT6, TNFRSF6B, IL1R1, MAX, MANF, IL6R, CRAT, ICAM1, PILRA
Column: 12864_2024_Article_10412.nxml-Table_1-Proteins; 12864_2024_10412_MOESM1_ESM.xlsx-S_Table_6-Supplementary_Table_6_Detailed_results_of_the_colocalization_analyses

Genes (23): IL7R, MAX, IL6R, NPNT, LRRC32, STAT6, ICAM1, APOE, MMP12, GALK1, PILRA, MANF, CRAT, IL1R1, TNFRSF6B, AR, PRSS8, TEAD1, ERBB3, TNFSF8, VTA1, IL36R, FCRLB
Column: 12864_2024_Article_10412.nxml-Table_2-Proteins; 12864_2024_10412_MOESM1_ESM.xlsx-S_Table_4-Supplementary_Table_4_Reverse_causality_detection_for_identified_plasma_proteins_in_the_reverse_MR_analysis_and_Steigier_test

Genes (1537): EFEMP1, IL20RA, WFDC2, B4GALT1, PYGL, CCL16, PSME2, COL6A3, SPON2, TNFSF15, PRDX3, PNLIPRP1, PRSS8, GCA, EFNA4, TARS1, SELL, NLGN1, CAMK2D, AS3MT, HBEGF, LRP11, PIP, MDH1, CSRP1, TNFRSF1A, DKK1, SPINT2, ST3GAL6, TCN2, APEX1, ERBB3, PTK7, GP1BA, SAR1A, UGDH, IGLON5, DPP4, AGRN, NUDT12, EPHA1, TNFAIP6, DUT, PDE5A, PDLIM4, THG1L, MXRA8, NTRK3, ITIH1, CNRIP1, MANSC4, OVCA2, GCLM, MTHFSD, CP, CFHR1, SCGB3A1, RGMA, CRYBB1, MGAT4C, UNC5D, S100A4, AMY2A, ESD, PCDH10, PMM2, FAHD1, TPI1, MYOM2, MAPK13, HPGDS, TPSB2, GCKR, LPO, CAPN2, CCDC134, SPARC, WFDC1, BLVRB, MGAT4B, CD274, ITIH2, IGFLR1, LINGO3, ATP1B2, RRM2B, REG1A, GALNT16, UST, APOC1, KIFBP, RET, WFDC5, ACP5, ST13, HS3ST3B1, SEMA6A, POSTN, CXCL9, CD46, TBCE, PDCD1LG2, DCN, PPFIA1, SCARF2, GSTZ1, BPHL, MDH2, CPNE1, IL6R, STMN1, TMEM132B, BPI, CST1, ECH1, SOD3, CBR1, SLAMF6, CHIT1, PRPSAP2, SIGLEC7, TAFA5, ADAMTSL1, ASRGL1, SUMO3, ADAMTS13, EPHB6, APOF, SELP, AKR1D1, AKR1B1, NPNT, POMGNT2, ACYP2, C9, MMP2, NPTXR, PDXK, GNLY, EIF1AD, ADGRG1, TXNDC15, SERPINH1, MTHFD1, MCL1, PLEK, PRXL2A, CBLN1, PPP2R5A, CD33, PCDH9, GUK1, SMAD1, NMI, SMOC2, HHIP, FSTL3, PI3, EFNA3, CST5, PDCD6, INHBA, B4GALT7, PCSK9, SMPD1, AIF1L, FLT4, MIF, GLRX, LGALSL, MIA, CNDP1, B3GNT2, ANGPTL1, GKN2, GAS6, EVL, KLK14, CLN5, THBS2, CBLN4, ADH5, NAGK, TAPBPL, FAM151A, FAM171B, CNTNAP2, ARSK, CCL22, RHOC, FGF7, DBI, PFKM, QPCTL, RDX, NRP2, CST3, INHBC, LCN1, CLINT1, FOLH1, CLIC5, SCARA5, GLRX3, RRM1, MSR1, SEMA4D, GLRX2, PEAR1, LILRB2, CBL, OGN, TLL1, FCGR2A, CPOX, SNX1, HSD17B14, LUM, GUSB, FSTL4, IDI1, NT5C3A, DSCAM, DAPP1, KYAT3, GP5, ELANE, PGLYRP1, CERT1, QPCT, HBZ, CLEC3B, CHL1, GXYLT1, EPHA10, GNPTG, CNTN2, HARS1, HMBS, DNER, LRP10, CD55, SMPDL3A, EIF2B1, S100A14, GREM1, MANEA, AMY1A, BCHE, EPHA2, LANCL1, SAA2, PSAP, DTD2, FUT3, XRCC4, GPT, SPOCK3, CD5L, MUC16, SPINK6, MPO, CCL18, HDGFL3, IMPDH1, REG1B, PLEKHA1, IL11RA, PGLYRP2, CHI3L2, CLEC4G, NT5C3B, MBL2, SPINT1, ACVRL1, FLRT2, CD248, FOLR2, CHMP2B, ABHD10, SEMA4A, EGFR, REG3G, SPINK4, ICAM5, CFHR2, IL1RAP, GSTM3, SH3BGRL2, PPIE, XXYLT1, PLD3, NTM, PRDX1, SPINT3, GM2A, CNTFR, PSMB1, NAGLU, MTRF1L, LILRB1, PCYOX1, ROR2, HAVCR1, VWC2, PLAUR, SLAMF7, PMEL, MRC1, COLGALT1, PCK1, MAPK12, PLXNC1, FIS1, TLR1, APOE, GSK3A, PATE4, JAG1, CFI, ABO, CD58, ANXA2, DSC2, PPP1R1A, C7, CD59, LAYN, LIN7B, APP, SUGT1, PSG1, MTIF3, PTPRJ, PLXND1, SH3BGRL3, SCARF1, CCT5, PPIF, PLCG1, IL33R, PTN, SPATA20, STX8, PDIA3, SPARCL1, ANPEP, PRG3, TBL2, LAMC2, CCL17, CRTAM, TAGLN2, SAT2, AP1G2, ERLEC1, PDGFRL, ARHGAP25, FABP4, ADSS1, CFD, LOXL3, GABARAPL2, CCDC80, FAM3B, SLPI, THBS4, AGFG1, MMP19, SWAP70, KPNA6, BTN3A1, AARS1, UNC5B, EIF5A, SERPINE1, IL16, PDCD6IP, CEMIP2, ACP3, RGMB, TREM1, CAB39, CCM2, HGF, GALNT13, GRHPR, CYB5R2, CYB5D2, DYNLL2, SULT2A1, TRIP10, DNAJC30, APOL1, VAT1, CDHR5, CPM, PRPSAP1, CRIPTO, FAH, PLTP, FHIT, WIF1, CAPZA1, CD200, VOPP1, ASF1A, FGF2, CR2, FGFBP1, MGAT2, ADK, CD177, TNFRSF21, LILRA2, FBP1, TNFRSF6B, DCXR, STC1, TRIL, NMB, FOLR3, CHGA, LIPN, CCL28, DDX19A, ADAM22, LRP4, ECM1, PENK, DKK2, HSP90B1, SFTPD, ITIH5, ALAD, PROS1, CARS1, GGA1, CA6, PSAT1, SEMA3G, ZFAND1, DNPH1, FBLN5, CNN1, GSTM4, PRSS27, RAB6B, MFNG, CFHR4, NADK, GZMM, B3GNT8, SERPING1, CHAD, ARHGEF25, GLCE, UBE2K, RIDA, BST1, NEO1, ATRN, AFP, ADH6, KRT5, MMAB, NEK7, GNRH2, POFUT1, ECI1, IL18BP, POR, LGMN, VPS26A, ACY1, CRADD, PLA2G12B, CKMT1A, HGFAC, LTA4H, C1QTNF5, NPTX2, BCAN, PF4V1, CCNH, HS6ST3, FAP, LINGO1, SYK, YWHAB, AKR7A3, JAM3, PSMB4, ATXN3, IL17B, PGAM2, TNR, PDGFRB, RBP1, DAPK2, NFU1, BPNT1, INHBB, AIDA, ALDOC, PLAU, HPCAL1, LGALS9, ACAN, REG4, APOH, PCNP, GPC1, NPDC1, GREM2, APOBEC3G, RBP4, CRISPLD2, CA3, ADAM23, REXO2, RECQL, DNAJB4, NTN1, CD4, PRKCSH, ADH1C, GSTT2B, RPE, DNAJC10, CPQ, RBM17, GRAMD1C, SNUPN, NANS, IGF2R, VWA2, TAX1BP3, MMP9, BMP1, LY75, SHH, LCP1, POGLUT3, IL18R1, CPN2, CXCL11, IGFBP7, NCAM1, CCL14, ENPP7, PXDN, C6, UGT1A6, ADH1B, RTN4R, VEGFC, OLFM2, IDH1, MMP12, C1QC, IL36R, NTN4, SPINK1, LGR5, DARS2, FAM234B, GSTO1, GBP2, IL2RB, GGA3, PCOLCE, ARL3, HEXIM1, HRG, DLL4, PRTN3, IL9, SERPINA4, CHST15, GFRA2, CILP2, CRELD1, NOTCH3, SFRP1, NAAA, PPA1, GAS1, PLXNA4, UCMA, IGF1R, CRAT, PNKP, SIGLEC5, TIGIT, DKKL1, RAC1, TEC, CALCOCO2, IL6ST, C1RL, PDGFD, FBLN1, LDLRAP1, CD209, GALK1, TGFBR3, LANCL2, ARRB1, ANXA4, DEFB1, GSS, DNAJC17, CBR3, PAM, GSN, OLFML3, SIRPA, NID2, SCG3, SPHK1, FAM20B, SH3GLB2, GOLM1, GZMK, BTNL8, NCAN, CCL8, SHC1, AKR7A2, MAPK3, IL7R, CLSTN1, SNX8, PGP, ITLN1, TPSAB1, USP15, CTSH, GUCA2B, MATN3, DDOST, NMRAL1, FCN3, COL6A1, MAP2K1, GPC5, PLA2G2A, GPX7, IGFBP2, ENGASE, DARS1, ACBD6, SAA1, PTGFRN, LILRB5, MATN4, RNASE3, PKDCC, COL9A1, FCRL6, RAB21, CA10, HTN3, COLEC10, TRABD2A, PCSK1, SERPINA3, RPN1, ANGPTL3, CFHR5, ERAP2, CD14, PSG3, POGLUT1, BDH2, AMBP, CXCL6, CLEC12A, F2, TEK, TLR3, HNRNPAB, CHKB, CXCL16, ABLIM3, ADH4, LRP8, LIFR, MAP1LC3B, PEBP1, SARS2, CADM2, FH, SHBG, SRGN, ARHGDIB, HSPH1, SIRPG, RFK, RAD23B, APLP1, DPEP2, ACADVL, VNN2, PLOD2, NTRK2, NLGN2, MMP16, SHMT1, MAN2B2, CCDC126, CRP, ITGA2, CREG1, STX7, NUCB1, HTRA1, CFH, LGALS4, FER, FGFBP3, TNFSF8, C1S, SRA1, KIAA1549L, HDAC2, NT5M, VWA1, GSTA1, RMDN1, VSIR, NUDT5, SCUBE3, C8G, ROR1, ANG, JUND, DEF6, CEACAM8, EGFLAM, SRI, CCL11, CLIC4, WFIKKN2, IGSF3, TNFSF12, ERO1B, NID1, GLTPD2, NRP1, ANXA7, KRT1, BIN1, CCL7, BPNT2, SEMA5A, MFAP2, CHMP2A, FYN, FABP1, CRLF1, S100A6, CHGB, KYNU, MTHFS, CTRB2, THSD1, WARS1, FCRLB, PSG9, XCL2, LAP3, NPPB, KLB, EDIL3, DLD, MAPK9, ENO3, FCGR2B, NUDT2, GP6, NEGR1, F5, NCR1, RSPO1, B3GAT3, NME4, FCER2, MX1, VIT, FCGR3A, DUSP28, CCL23, CST6, PHPT1, AKR1C4, SBDS, MATN2, DNAJA4, MMP8, ART3, OPRPN, CNTN1, F7, WFIKKN1, CLSTN2, NUDT9, LILRA6, HTATIP2, TPST2, EDAR, DCLK1, KDR, TIMP4, EDDM3A, FSTL1, UNC5C, KLK11, HYAL1, BCAM, CTSV, IL12B, GRB2, MAPRE2, SLITRK3, MDGA1, UBE2F, CDH17, SPINK7, GNGT2, MGP, ICOSLG, CSF1R, ARHGAP45, CYB5A, ARFIP1, CACYBP, SPOCK2, CD200R1, APOA4, SERPINF1, CLEC1B, DKK3, TMEM132D, KLK15, RNASE4, PIGR, ALPG, APLP2, GNMT, BTD, CX3CL1, SELE, TESC, PLG, FLII, CDNF, NAGPA, PAK4, CD244, DSC3, CNP, FAM20A, LGR4, SIGLEC15, NDST1, LGALS2, VTI1B, NME2, PIP4K2A, ALCAM, UNC45A, VASN, PGM1, CST2, KLK10, SMOC1, AMIGO2, CPLX1, RARRES1, CD109, CES1, RTN4IP1, CRKL, EPB41, ALDH3A1, TCN1, EBI3, RTP4, SHANK3, ENTPD6, CCL3, ANTXR2, FKBP2, DMKN, PPIA, SERPINB5, UROS, HSPB1, DLL1, FREM2, TIMP3, A4GALT, IL17RD, COL15A1, C3, GSR, VAV1, CREB3L4, APOC3, VIM, CD48, NT5C, ATOX1, USP8, KIR2DL4, FJX1, SVEP1, APCS, CDCP1, ENPEP, SPINK5, CRK, FKBP1B, F13B, LHB, ARHGAP1, TXNRD1, PGD, ALPP, LMAN2L, VPS4A, PF4, SNTB1, FERMT3, LSAMP, LECT2, AGRP, SMTN, STAMBP, FCRL1, PSG7, TGFBI, PRSS3, IGFBP3, UGT1A1, COL10A1, UBASH3B, LRRC32, UROD, TIE1, LYVE1, B3GLCT, ACOT13, CCL15, TXNL4B, SELENOW, RELT, DNAJB11, GLUL, CRABP2, CR1, ENTPD5, CTSF, RNPEP, ACAA1, BTN3A3, CPB2, KNG1, PTPRU, SEMA6B, CNPY3, EFNA5, ARSB, F10, SLIT2, CHST12, CTSS, ICAM1, NT5E, PREP, ISLR2, MANF, OSMR, MANBA, FCMR, ENPP5, KLK7, CRHBP, CHST11, CTSA, FCGR3B, EGF, IL12RB1, EFNB2, APOA5, OMD, TPT1, FCN2, TFRC, PKP2, SELPLG, LRRC15, MET, C5, NCAM2, MDK, TAC1, TNC, ANXA1, TF, PRSS1, COL18A1, TGM2, RIPK2, CPB1, TNFRSF17, NMT2, BOLA3, SEMA3C, EPHB1, CCN4, PTGDS, DPEP1, QDPR, CLEC11A, CASP3, PCBD1, EPHA5, MYBPC1, PCSK7, DECR1, S100A9, PDGFRA, PNLIPRP2, AHSG, MFAP4, TALDO1, ESM1, TNFRSF11B, PROK2, FAM177A1, ASGR1, IFNLR1, RARRES2, C1QL1, PDAP1, SLITRK5, SFRP4, UFC1, INPP5B, HK2, CST7, PLXNA1, SEMA3E, SCIN, TBCB, BRSK2, PIANP, CEL, SERPINA1, G3BP1, ITIH3, IFI16, PSG4, ART4, CAT, SIGLEC9, ITIH4, TXNDC5, ROBO1, CSK, OXT, CRISP2, CTRB1, DTD1, SH3BP2, YWHAH, GDF15, SIGLEC12, GSTM1, FAIM, HS3ST3A1, CMPK1, DSG2, SEMA7A, SMAP1, LYPD3, PRSS57, AMY2B, OLA1, GNPNAT1, ASIP, SLAMF1, IL1R1, PPM1A, CD68, TNFRSF1B, TMPO, LY9, TMEFF1, DDX6, LILRB3, CCN5, SERPINA12, TMEM190, DLK1, AZGP1, FKBP7, ACTN1, CCL5, LEAP2, C4BPA, CAPG, TSTD1, NFASC, FCRL3, S100A2, SRL, ENDOU, ECI2, RAB1A, IL18RAP, CD300A, EIF4B, H6PD, TMEM132A, MINPP1, LY86, CELA2A, ENPP2, FMOD, LRIG3, PPIC, CPXM1, AP2A2, TFPI, GCDH, IFNL3, COL6A2, SERPINF2, ASAH2, COLEC12, GFRAL, STAT3, IDI2, PDIA5, ANGPT2, TFPI2, UBLCP1, CHST1, UXS1, UBE2N, UBE2I, NCF1, VCAM1, CADM1, TNFAIP8, CSF2RB, NQO1, PPCS, POFUT3, TREML2, RAB5A, MFGE8, TNFAIP3, TIRAP, TWSG1, STIM1, ENG, REN, PDLIM1, PTGR3, FN1, AOC1, PSMD9, BDNF, SERPINA10, RNASET2, GLIPR1, SEZ6L, CTSZ, HAVCR2, ALKBH3, C11orf68, ZYX, DDAH1, PSAPL1, CRTAC1, RETN, PLEKHA7, ACE, NTNG1, ERAP1, SORD, GMPR, GC, ESAM, NAPA, BMP10, IDUA, ADSL, C1QTNF3, PNP, NUDCD3, SECTM1, CLPS, BMP7, GBP1, CA1, GDI2, CRYZ, ADA2, RSPO3, OMG, DNAJB12, PCSK2, CDH5, OAF, CD72, FGFR3, SERPINA9, EPHB2, SMAD2, FKBP4, PARK7, ISOC1, CA11, DDX19B, QSOX2, PPIH, TNFRSF10D, SULT1A3, PGLS, EPHB4, HSPA13, LRIG1, COMP, FGL1, SELENOM, SERPINB8, PSG5, RBP7, PPIL1, ADAMTS5, MAPRE1, ACAT2, ST8SIA6, HAGH, DPT, LBP, HINT1, COLEC11, FCN1, RNASE1, TIMD4, ADGRF5, NTF3, TYRO3, COL2A1, TMEM132C, DPP7, HDGF, NAXE, ITPA, TOLLIP, GAA, BPGM, CXCL1, ADIPOQ, FLRT3, IRAG1, FETUB, BLVRA, VEGFA, HADH, HIBCH, CHST4, CCL25, TREM2, UPP1, CACNA2D3, CA13, SERPINB13, TIMP2, GLIPR2, GNS, ADH7, S100A16, CDON, SIGLEC6, RNASE2, IMPA1, RSPO4, PLA2G7, XPNPEP1, PLAT, TFF1, TINAGL1, ACAT1, LYN, SERPINA11, APRT, DECR2, PDHX, B4GALT2, NSFL1C, NQO2, FRZB, GZMA, APOL3, CROT, STAT6, CCDC50, NT5C2, S100A7, ACADM, ASPN, F11, MYOC, IGFBP6, CNTN5, IVD, PROC, MAX, CHI3L1, ACP6, NOTCH1, ADAMTSL2, ST3GAL1, PRSS2, B4GALT6, BPIFB1, TYMP, S100A12, CPA4, APMAP, SFTPB, CCL3L1, NDNF, HDHD2, GSTP1, NOTUM, METTL24, CLMP, TPST1, FGG, P4HB, ANGPTL4, LRRTM2, LRRC4C, TPP1, HEXB, ULBP3, MMP13, AKR1A1, SAA4, TMEM106B, PRCP, ASL, C1QTNF9, PPID, TCL1A, RNASE6, FGFR1, TXNDC12, SERPINB1, IL15RA, PTGR1, CNTN4, MMP1, CHRDL2, AK1, CTSB, SERPINA5, MDGA2, MAPKAPK2, IL5RA, PILRA, OBP2B, AKR1C3, CCL21, AGT, IL10RB, TFF2, PRDX6, PGLYRP3, NELL1, COCH, ACP1, SPP1, KLK13, KIRREL2, KLKB1, ENO2, PRSS22, IL22RA2, TRIM3, CXCL2, SERPIND1, ANXA11, IGFALS, LMAN2, METAP1, BMPER, MMP10, FABP2, FAS, DTYMK, KREMEN1, BCAT2, BOC, ANGPT1, DDT, IGSF8, ENTPD1, IGLL1, NPW, KLC1, GGH, INSR, IL1RN, LILRA5, PRKCA, LILRA4, KLK8, KL, SCUBE1, TGM4, PPT1, CTSO, PYY, YWHAG, FAM3D, GMFG, TSG101, ASPH, IL27RA, IL2RA, SERPINE2, CHST9, IFNAR1, LGALS3, FUT5, EPHA4, DLK2, IRF3, A1BG, LRPAP1, NBL1, PDCD5, CALCB, HK3, OLFM1, MXRA7, HAPLN1, CD8A, GMPR2, GALNT3, LAG3, MRC2, GPNMB, REG3A, SLITRK1, GHR, LEPR, GFRA1, BOLA1, ISG15, MSMB, SIGLEC14, GRN, SLITRK6, IL23R, ADH1A, TNFRSF19, CD300C, NECTIN2, FASN, PPME1, FUT8, HP, MMP7, GLO1, VTA1, MST1, TNFSF13B, NPL, FCRL4, NOG, THBS3, SCO2, HSPG2, LTBP4, IBSP, PRKCB, GPX1, STARD5, HEBP1, SPON1, HAPLN4, DOK2, LCT, CPZ, PCOLCE2, PLXNB2, RPIA, PLA2R1, DPY30, SIRPB1, MAPK14, MASP1, NAP1L4, LGALS3BP, EMILIN3, LEFTY2, KIR2DL3, PLCG2, ADGRE2, MAN1C1, LDHA, MAN1A2, ARF4, CXCL12, MANSC1, NPTX1, AFM, SPINK2, MESD, NCK2, IL17RA, HS6ST1, TP53I3, IL1R2, IGDCC4, CST4
Column: 12864_2024_10412_MOESM1_ESM.xlsx-S_Table_2-Supplementary_Table_2_Detailes_of_the_instrumental_variables_of_plasma_proteins_used_in_discovery_MR_analysis

Genes (1393): GLIPR2, ENPP2, CSF2RB, GMDS, ESS2, CAMK2D, EFNA5, EPHA10, NPDC1, ANXA11, KLK13, FAS, DCTD, ULK3, DUT, KLK10, CLEC12A, APOC3, MTHFD1, TMEM190, FAM3D, IGFBP7, HEXB, KLKB1, PCBD1, METAP1, NT5E, LDHC, GHR, PDCD6, TIRAP, SNX1, MCEE, NANS, BTN3A3, SEMA3E, VAT1, HHIP, BRSK2, CR2, TEC, CHIT1, CCL17, ALCAM, GGH, TGM2, HBZ, CD7, GLRX, ERBB3, RAB21, TGFBR3, BDH2, PTGES2, CNTN2, ISLR2, ACP1, PPT1, MAPRE1, C1S, TLR1, PLXNA4, TIMP2, ARL3, PGLS, CDH17, DPT, MFAP2, IFNGR1, EPHA2, HEXIM1, HPSE, NME2, CLIC5, DLL4, GC, INHBB, FBP1, RHOC, C1orf198, ECI2, HGD, NAAA, HRG, NADK, CST2, CHST11, RGMA, HP, AHSG, PDGFD, POLI, SEMA5A, COL2A1, SCG3, PAM, SH3BP2, EFEMP1, SIGLEC7, IL17RA, SRL, IL33R, FCRL6, CAT, ENPEP, UBASH3B, B3GNT8, POFUT1, CDKN1B, FBLN1, BOLA1, THG1L, ANGPTL4, EDIL3, A4GNT, CACNA2D3, TLL1, RARRES1, DMKN, EPHA5, MTRF1L, SOD3, SIRPB1, FKBP7, LDHB, ACOT13, FJX1, TLR2, RFESD, MRC2, UBE2C, PARP1, NLGN1, GREM2, CD200R1, CFH, REG3G, EGFLAM, ERAP1, BMP1, GLCE, IGFBP2, CFI, ENG, SIGLEC5, IL12RB1, GPC1, PROK2, PNLIP, ADGRF5, IL2RA, CAPG, AGFG1, SHH, CA1, DTYMK, ELMO1, SHBG, ADK, MATN2, ACVRL1, THSD1, PGP, DKK1, MMP2, OLA1, OAF, AIF1L, ENPP7, KLK7, SLAMF7, NAGPA, CRELD1, MAN1A2, LAP3, PRSS8, TSTD1, VIT, STIM1, BCL10, YEATS4, OXT, PTPRS, MSMP, CPLX2, GNLY, ANGPT2, UST, NPTX2, CHRDL2, TXNDC5, LRP12, MAX, PNKP, ARFIP1, PTGDS, CSF1R, PNLIPRP2, BMP7, HSP90B1, FHIT, IGFALS, CYB5R2, HAGH, CA6, CST7, CRTAM, APOL1, ISG15, LTF, ICOSLG, IDUA, SUMO3, CRYZ, FAM151A, IFNAR1, LACRT, PKDCC, UNC5D, KPNA2, SCGB3A1, OLFM2, GNRH2, NRCAM, EPB41, ARSB, FGFR1, AMY2A, CCNH, SEMA4A, SERPINB4, CYTL1, ASPH, CCL25, SIGLEC12, NPNT, PDGFRA, SPINK6, FLRT2, YWHAB, DNAJC27, DAPK2, NSFL1C, EGF, CDNF, COCH, ECM1, RETN, MXRA7, ARSK, TAGLN2, IFNLR1, STC1, CD46, IHH, HAVCR2, HDHD2, CNRIP1, SBDS, NT5C, ICAM4, BCAM, NUDT12, SLITRK3, CBLN4, CXCL16, MGP, CPOX, CNTN5, PIGR, APMAP, CYB5D2, COL10A1, HEXIM2, ARSA, GFRAL, CRISPLD2, APLP2, COLEC11, KDR, SCUBE1, PAWR, F10, UXS1, GFRA2, B4GALT1, NUDCD3, NRXN3, PTPRU, ST3GAL6, TNFRSF1B, CLSTN1, F2, SPINK5, DNAJB4, PRKCSH, CFL2, CNTN4, HSPG2, BPIFA2, AMIGO2, IL22, PCSK2, OLFML3, A4GALT, CEACAM8, LHB, DPEP2, ANTXR2, GPC5, SERPINA4, LRP11, IL18R1, GAPDH, GSR, DNER, C3, TAGLN, RMDN1, FSTL5, WFIKKN2, SDF2L1, MMP7, OSMR, LCN1, CADM1, ACE, RET, ACSF2, RCN1, SMAD1, PGLYRP2, IVD, ACADSB, SVEP1, CDON, CXCL1, NTNG1, APOE, FIS1, CYB5A, GLRX3, P4HB, AS3MT, RAB1A, INHBA, DNAJA4, GLIPR1, CTSV, GMPR, OLR1, FSTL1, PLA2R1, DBI, RNASET2, TNFRSF11B, ASAH2, FCRL3, FLRT3, STAMBPL1, B4GALT2, NT5DC3, QSOX2, CA13, XXYLT1, WFDC2, CP, RNASE3, FAM20B, TNFSF13B, MAPRE2, FUT3, GRAMD1C, SYK, ARHGEF25, GBP2, KNG1, ITGA2, ITPKA, MDGA1, CLSTN2, MVD, TYRO3, TRDMT1, GPC6, BPI, NPTXR, IGFBP1, C1QTNF9, SMOC2, IL22RA2, FUT8, IFI16, S100A7, WFIKKN1, MYBPC1, PGM1, PRSS57, CPLX1, NUDT9, ADH1B, CHGB, ADAM22, FGG, HPCAL1, NPPA, AGRP, LCT, IGFLR1, FASN, MCL1, EPHB2, CALCB, GPT, KYNU, CHST12, CA10, RFK, CD209, LPO, ICAM5, MTHFSD, IGSF3, BPNT1, GSS, TINAGL1, LRP4, CASS4, GLB1, SRGN, NNMT, MSR1, SAA2, CRTAC1, ST3GAL1, PPP2R5A, CBR1, CA3, SPP1, IRF2, DBNL, AFM, KCNAB2, ADM2, FOLH1, BTNL8, MANBA, BMPER, B3GNT2, LIPN, PLXNC1, ACY1, PLEKHA7, SLITRK5, HTATIP2, ANKRD27, KRT1, ATXN3, PMEL, NTRK3, PKP2, ANTXR1, OPCML, NTF3, LUM, REN, CD8A, CRABP2, PLAU, TFPI2, GGPS1, BST1, ADAMTSL1, PROS1, CTSE, ACP5, LEFTY2, MAP1LC3A, SPOCK3, PYGL, VPS26A, TREML2, INSR, SMPD1, THYN1, QPCT, FCRL4, SERPINA12, EFNB2, SECTM1, RNPEP, ASRGL1, TES, ROBO1, ARHGAP25, B4GALT7, SERPINB8, NAPG, S100A6, CRISP2, FLT4, AZGP1, KPNA6, ECHS1, CCL7, ATOX1, ESM1, POMGNT2, PSAT1, F13B, CST3, UROD, GAS1, PPP1R14A, UNC5B, CHST4, PCSK7, HADH, RPIA, IL2RB, ENTPD5, FGR, IGDCC4, CRKL, LAG3, MAPKAPK2, TALDO1, PREP, MMP8, PDCD6IP, HNRNPAB, ST6GALNAC6, NAGK, PDIA5, SFRP4, GUSB, ENTPD1, TAC1, REXO2, RTN4IP1, TNC, BID, SELP, NDST1, TSG101, CCL19, ITIH2, S100A4, VNN2, CCL22, MMP10, LRRC15, CD177, STAT6, NMB, ACADM, LRIG1, TMEM132A, PLCG1, NRP1, ACAP2, CD68, LMAN2L, NQO2, REG1A, PLA2G2A, GSTM3, GM2A, TNFSF12, MX1, RAB31, NPW, ALAD, ENTPD6, GABARAPL2, PDGFRL, MAPK12, PTGFRN, LIMA1, MGAT1, NCF1, PTPRJ, TIMD4, APOC1, CROT, GSTO1, ITLN1, DTD1, APOA1, BOC, MYOC, PLG, C9, APOA4, MAPK9, AP1G2, LY75, REG1B, SYT11, MMP1, TF, FAM20A, SEMA3C, SNX8, NT5C3A, LECT2, MGAT2, SEMA6B, COL9A1, GOLM1, PCBD2, SPINT3, CRH, RNASE2, GDI2, HAVCR1, PPA2, ALPG, PMM2, PSMB4, MCF2L, FUT5, SPON2, IRAK4, CA8, SFRP1, LIFR, OVCA2, VTA1, CD200, SERPINB13, MATN3, PHPT1, LEAP2, CHMP2B, IGLL1, IGFBP3, MMAB, MAN2B2, ZFAND1, ANGPTL3, TNFAIP3, PSAP, GKN2, FAP, WFDC5, RPE, ABLIM3, CTSH, SEMA4C, GSN, GATM, SCARF2, PENK, HSPB1, ROBO2, XRCC4, APRT, IGF1R, THBS4, BTD, PSG5, RSPO1, NTN1, MUC16, RSPO3, MANSC4, LGALS9, SIGLEC14, SPINK7, SRA1, ADIPOQ, GLUL, SPINT1, OMG, DPEP1, PIK3CG, FKBP1B, CDCP1, MBL2, FCN2, STX7, CDKN2D, EIF2B1, ANGPT1, HABP4, COL18A1, SERPINE2, RBM17, ANXA7, IGF2R, TEK, SFTPD, ITPA, NPTX1, SFTPB, MYZAP, SERPINA3, INPP5B, LMAN2, GNS, UBLCP1, EMILIN3, ANXA1, CD86, RRM2B, CPM, ACYP2, PYY, CFHR4, TCN1, EPHB4, C1QC, CPB2, ANXA5, VTN, IL10RB, GFRA1, FGL1, TIGIT, CD33, PRSS3, CD58, RTP4, CCDC126, SCO2, TIE1, PTN, CD274, LZIC, AMBP, STARD5, GDF15, B3GAT3, BLVRB, ALDH6A1, VWA2, PRKCB, IL7R, ACP6, CD160, CD59, PAICS, GXYLT1, CXCL6, NFASC, SAA4, LGALS2, DDX19B, MDH1, GZMB, XPNPEP1, FSTL3, TBCB, SPATA20, IL5RA, MAGI2, ADH6, UBXN2B, FCGR2B, CEL, MCEMP1, RALB, MMP16, FRZB, SEMA6A, SIGLEC9, NME4, ADH4, SIGLEC6, F5, GZMA, TNFRSF21, PNP, AKR1B1, FCER2, ASL, EVA1C, MFNG, TPST1, HSPA13, CETN3, THBS2, CNP, CRIPTO, EGLN1, FOLR2, PLA2G7, TXNDC12, FAHD1, ENPP5, IDH1, LRIG3, PLA2G12B, ANXA2, SCARA5, UNC5C, TNFRSF1A, CST5, PLTP, CHST9, TRIL, RTN4R, ACAA1, COMP, BCHE, SPHK1, INHBC, MFGE8, PTK7, MTHFD2, MAN1C1, PNLIPRP1, PEAR1, TFF1, NOG, SORCS1, SH3BGRL2, CALCOCO2, LCP1, ALDOC, KLB, FETUB, GLO1, POR, DECR1, LYZ, ART4, HS6ST3, CSGALNACT2, CLPS, MTHFS, LGALS3BP, LDLRAP1, SDSL, NID1, DAPP1, DNAJC17, NEO1, MET, NTN4, COLGALT1, GPNMB, FOLR3, SERPINA9, SMAP1, ROR1, MMP12, SERPINB5, AKR1C4, ESAM, IL17RD, SPINK2, SORD, PFKM, TIMP3, GSTP1, NFKB1, LRRC32, PCOLCE2, SEMA4D, RECQL, LGR4, RARRES2, PARK7, FBP2, IL16, SH3GLB2, VWC2, TLR3, MXRA8, GSTA1, MDGA2, SHANK3, GRHPR, CHAD, DUSP28, PRG3, IGFBP6, NRP2, NPPB, CCL21, UCMA, SELE, CD300C, SPINT2, ENO3, TMEM132D, FABP4, MIA, AKR7A2, NIT2, PDCD1LG2, CFHR3, MAP3K3, POLM, SH3BGRL3, B4GALT6, GCKR, CCT5, TGM3, CDH5, POGLUT1, NDRG3, RPN1, DNAJC30, IDI2, PIANP, IDI1, SNAP29, H6PD, CSK, C8G, PLEKHA1, COL3A1, GNMT, TNFAIP6, CPXM1, LGALS3, LYPLAL1, HAPLN4, KIRREL2, PI3, DNAJB12, TXNL4B, TFPI, NUDT2, CCS, RELT, TMEM132C, PLXNB2, FGF2, PROC, RBP4, TNFRSF19, HINT1, JAG1, ADGRE2, DLK1, IFIT3, GUK1, LRRC4C, DSC2, PF4V1, CNTFR, HEBP1, HIBCH, CD109, BPGM, ARG1, CST1, NT5C2, SLIT2, RAB22A, ADH1A, CXCL11, NT5M, CA11, SPOCK2, MAPK8, CR1, CRHBP, NID2, PLAT, RSPO4, LANCL1, CD4, LRP8, LBP, CLN5, DARS2, NEGR1, GP1BA, CLEC1B, SLITRK1, TG, CPB1, ITIH1, F7, WFDC1, MPG, PSG3, SERPINA5, RGMB, CD55, MPPED2, GSTM4, PDK1, DTX3L, CD36, CFHR2, RNASE4, APOL3, PPIE, APP, IL11RA, PSMD9, TAX1BP3, SULT1A3, ACAT2, SIRPA, DNAJB14, MAP2K1, ASPRV1, HPGDS, APOH, GPX7, LY9, ICAM1, ADH5, REG3A, BOLA3, OGN, CACYBP, POMC, EDAR, ALDH2, IL1R2, NCAM2, GZMK, CASP3, AMY2B, CXCL9, CFHR1, MATN4, UGDH, GZMM, CREG1, DCLK1, CILP2, SEMA3G, GUCA2B, CD300A, COL6A2, CPA4, CHRD, LRRTM4, VIM, PDGFRB, BDNF, MMP19, BPIFB1, CHST15, POFUT3, TCN2, TMEM9, ADH7, CHL1, MPO, PDGFA, TMEM106B, FER, CRP, PSG7, CNDP1, UBE2F, TPP1, PDLIM4, PPA1, MFAP4, PSAPL1, C1QL1, CRLF1, EIF1AD, ANG, SELL, C1QTNF5, LOXL3, CPNE1, C1QTNF3, ITIH3, A1BG, PPCS, PMVK, C7, NCAN, SIAE, NUDT5, SMOC1, FCN1, HMOX1, GLRX2, EPHB1, TMEM106A, ESD, SPINK1, NAGLU, AKR1A1, GNPTG, AGRN, THBS1, NOTUM, CTSF, DCXR, SLPI, BIN1, ALDH3B1, BCAT2, CKMT1A, VWF, FSTL4, NT5C3B, HDHD3, EGFR, CX3CL1, ENPP6, PCYOX1, SAT2, TESC, PPIC, NPL, PTHLH, HGFAC, CCL8, GCLM, KL, FAIM, KREMEN1, ATRN, NRBP1, WWOX, COL1A1, TPM4, LEPR, GAA, SNCA, TNFAIP8, BET1L, GSTZ1, TREM2, DSG2, ALDH1A1, TWSG1, UGT1A1, C6, APOA5, CRYBB1, FH, IL1RN, PRCP, TMEM132B, NTM, FAM3B, AKR7A3, UROS, IL1RAP, CXCL12, SERPINA11, TPSAB1, RIPK2, CREB3L4, QPCTL, UPP1, CXCL10, DDOST, RNASE1, DNAJB1, ERO1B, RGS18, AKR1C3, TPSB2, HTRA1, FCGR2A, PSG9, PLEK, GAS6, SLITRK6, COMT, CBR3, CLEC11A, CHI3L1, KIAA1549L, FCRLB, TGFBI, CNTN1, SPARCL1, FCRL1, FCGR3B, PKM, PPIL1, IL6R, IDO1, CBL, CRNN, CBLN1, AGT, IL15RA, OMD, LSAMP, PELO, GALNT16, DTD2, MST1, HGF, IL6ST, RBP7, SDF2, F11, CD14, UGT1A6, BTC, ENDOU, C4BPA, DHX58, CMBL, PXDN, PILRA, MANEA, APOF, CPN2, CNN1, PIP, ACAT1, APCS, CD72, ASPN, NUDT1, PDXK, PCDH10, GLTPD2, SGK3, FGFBP3, RCAN1, METTL24, DPP7, SMPDL3A, IL12B, LAMC2, SNUPN, NQO1, PRSS27, SERPIND1, TNFSF8, ATP1B2, CTSD, IBSP, TFF3, LRPAP1, PCDH9, ADH1C, APOBEC3G, ASF1A, ENO2, SPINK4, ALDOB, ERAP2, NHEJ1, TCL1A, TNFRSF17, PCSK1, MAPK3, RNASE6, GBP1, STAT3, DCTPP1, FCN3, PECR, FLT1, CD48, GSTM1, ENGASE, TIMP4, ASIP, SELPLG, ROR2, HMGCS2, CLEC3B, DPY30, PRPSAP2, KLK11, MDK, SWAP70, PDCD5, HSD17B14, PLCG2, KRT5, DKK3, TMEFF1, SAR1A, C5, B3GALT6, CPZ, CST4, SCUBE3, GPCPD1, CCDC80, LRRTM2, TNFSF14, ANXA4, COL6A3, DNAJC10, CCL11, MINPP1, DNAJB11, COL15A1, FOXO3, MRC1, PDE5A, FN1, PSG4, TP53I3, USP15, PDHX, DLK2, ADAMTS5, SULT2A1, AOC1, CTSS, DEF6, SERPINH1, FAH, PCSK9, ADAM23, VEGFC, RBP1, PGM2, PPID, SERPINE1, PCNP, LGMN, POSTN, PEBP1, LRRC4B, AMY1A, CFHR5, PLXNA1, PRKCA, SRI, FGFBP1, HAPLN1, FCGR3A, ANGPTL1, TAPBPL, SNPH, IL1R1, LYVE1, NTRK2, ST13, MSMB, MLN, PLXND1, KLK14, FAM177A1, FGFR3, FAM171B, SIRPG, HS6ST1, SLAMF6, HBQ1, LINGO1, GNPDA1, COLEC12, PLOD2, VWA1, NELL1, PDE4A, CAPN2, PATE4, CTSZ, PTGR1, SPON1, GNPNAT1, TXNDC15, COL6A1, VEGFA, ISOC1, CLEC4C, ABHD10, QDPR, S100A2, RAP1GDS1, EBI3, RAB6B, ALKBH3, TRIM3, FABP2, TCEA2, SERPING1, USP8, SCIN, TPST2, IGSF8, ART3, THBS3, SEPSECS, ARF4, EPHA4, CPQ, ITIH5, FKBP4, CLMP, CHKB, BPHL
Column: 12864_2024_10412_MOESM1_ESM.xlsx-S_Table_3-Supplementary_Table_3_Detailes_of_the_instrumental_variables_of_plasma_proteins_used_in_replication_MR_analysis

Genes (189): S100A2, ADRA2B, CYSLTR2, KCNH3, CASR, ADRA1A, MARCO, S100A13, SCN8A, RIC3, TYK2, SCN9A, P2RX5, KCNQ2, S100P, KCNG1, KCNN4, IL5, ADRA1D, ANXA1, TSLP, P2RY11, PTGDR, NTSR2, NFATC1, P2RX1, CPNE1, PGD, JAK3, KCNAB2, P2RY2, CA2, SLC6A4, HDAC2, PPIA, CHRM3, PDE4A, SLC6A3, NR1I2, KCNB2, PDE4D, SCN5A, P2RY12, P2RX6, SCN1A, CALM1, ANXA5, CTNNB1, KCNA6, HTR1D, ADORA1, ADRA2C, S100A1, PDE4B, KCNA10, CYSLTR1, PGR, KCNH1, KCNH2, HRH1, ARG1, NR3C2, KCNH5, LTC4S, KCNS1, HTR6, S100B, KCNQ3, KCNF1, KCNC2, HTR2A, PTGS1, PDE3A, IL4R, KCNE2, HRH2, HRH3, HSP90AA1, KCNV2, HM13, PPP3R2, PDE5A, P2RY10, HTR1B, CHRM5, CHRM4, KCNB1, JAK1, NR0B1, HCAR2, ADRB3, IL4, P2RX2, KCNQ5, IL13, PLA2G4A, SCN10A, KCNG2, P2RY13, KCNA4, ADRB2, PLA2G1B, PDE4C, KCNC4, ADRB1, TTLL3, MTOR, KCNE5, HSD3B1, KCNG4, RAC1, HRH4, MUC2, CHRM1, ADORA2B, ALOX5, P2RX7, KCNS3, ADRA1B, P2RY4, KCNC3, JAK2, ADRA2A, TNF, SCN2A, PARP1, PTAFR, FKBP1A, HSD11B2, CHRM2, NOS2, KCNA5, LPAR6, IL2, P2RY8, KCNA2, KCND1, KCNH8, P2RY14, ADORA2A, RNASE3, DRD2, ADORA3, MC2R, KCNH6, FPR1, HTR2B, NR1I3, KCND2, SCN4A, KCNE1, DHFR, KCNAB1, NFKB1, ANXA4, CAMLG, KCNH4, ALB, KCNC1, SCN11A, SCN7A, HTR2C, KCNE4, KCNQ1, P2RX3, KCNQ4, P2RY1, KCNA3, NR3C1, P2RX4, PTGS2, KCNA1, ANXA2, KCND3, SLC6A2, PPIF, FCER1A, ANXA3, LPAR4, KCNV1, KCNH7, HTR7, KCNG3, MS4A2, CRH, SCN3A, KCNE3, HTR1A, NOMO1
Column: 12864_2024_10412_MOESM1_ESM.xlsx-S_Table_7-Unnamed_4

Paper: PMC11110418
